Source: Rummagene, which extracts columns of genes from supplementary tables. Genes are given as human symbols even where the study used another organism, and not in the table's order.

Genes (18): F8 KIT PECAM1 GFAP LYVE1 ERG NCAM1 PDPN CD8A MPO THBD ARG1 CD68 VIM CD4 CD163 CD79A CD34
Column: hc9-8-e0359.nxml--Antibody
Caption: thick TMA sections were deparaffinized using xylene and rehydrated using ethanol in descending concentration (**1**)  Antibody listARG1CD3CD4CD8CD20CD31CD32CD34CD56CD79ACD117CD163FVIIIGFAPLYVE-1MPOPDPNp16VIMCD68ERGTHBD

Paper: PMC10786595
